Paper: PMC13038871
Source: Rummagene, which extracts columns of genes from supplementary tables. Genes are given as human symbols even where the study used another organism, and not in the table's order.

Column: Table1.xlsx-Table_1_PTM_signatures-Target
Genes (1275): DCAF10 FBXO15 CCRL2 ATG5 HDAC4 WRAP73 RWDD3 GALNT18 BTBD2 GNB1 RAB40A SOCS4 FBXO30 USP12 BIRC2 SUV39H1 KDM2A CNOT4 DCAF8L1 WDR3 ZBTB8A PRMT5 ALG2 KLHL17 SNRNP40 MARCHF10 ATG7 ZBTB9 ZBTB24 PPP2R2D PRMT1 UHRF1 USP17L15 TBL1XR1 USP17L25 KLHL34 SKP2 RACK1 MNAT1 FBXO45 RPTOR ZBTB7B UBE2D3 CDCA3 TLE4 DCAF7 ZBTB34 UBE2E3 LLGL1 RING1 EIF3F JOSD1 SPSB1 SIRT2 PREB ANAPC10 HDAC1 INTS12 CREBBP HOXB4 CYLD RHOBTB2 FGR USP34 TRIM11 ZDHHC9 DCAF17 RNF7 EFCAB8 RBBP7 CORO7 PRMT6 OSTC RBP2 RNF167 ZDHHC4 ZDHHC18 WDR43 ANAPC2 TRIM13 MID2 DCAF16 BAZ1A PCGF1 NAE1 ZSWIM2 TBL1X AREL1 MSL2 ABHD17A CPT1A MID1 WDR87 USP17L22 SCAP KCTD10 ZBTB44 WDR53 KLHL31 RNF180 CUL1 RNF128 PTPN1 MDM4 KBTBD8 PRMT8 TMF1 CAP1 RNF148 RNF138 KDM6B TXNRD1 POC1A ALG3 SIAH2 UBE2V1 BRCC3 RNF150 SETDB1 XIAP DTX3 PHIP WDR11 UBE2C ABHD17B FBXL8 ZNRF4 TAF3 TBC1D31 HDAC2 SHKBP1 RNF215 UBE2U KCTD11 SH3RF2 PAK1IP1 ABTB2 PIK3R4 STT3A SPAG16 CHD4 PELI3 GABARAPL2 ZDHHC17 KEAP1 TRIM37 NEURL1B UFSP2 CDC34 AAMP GALNT5 RFFL TRIM6-TRIM34 WDR33 EIF3H DNAI2 EIF3I B3GNT6 WDR89 RNF135 NACC2 KDM5A SCAF11 KLHL26 GNB4 ZBTB48 KLHL10 DPM1 USP17L10 ZDHHC3 RNF113A ZBTB33 DAW1 KDM4A DUSP3 PATZ1 PPARG PJA2 KCNJ4 RNF5 KLHL6 FBXL2 WDHD1 GALNT11 ZBTB47 TRIM69 KATNB1 ING5 STXBP5 WWP1 RBCK1 KYAT3 PHF2 KMT2B DTX1 RNF115 UBA1 CUL2 FBXL17 FBXW9 CAMK2B USP6 LDB2 PAG1 WDR4 CUL4B CUL9 UBE2A FBXL12 RNF182 SOCS2 PDCD11 STRN3 RNF212 SIRT6 DCAF4L2 DCUN1D2 TRIM47 USP40 UCHL5 MPP7 SMYD4 GTF3C4 FBH1 OTUB1 SPSB2 FBXW2 ELOA LONRF3 TRIM48 RNF130 CAMK2G LYST ZBTB17 GALNT16 CBX4 ASB6 CISH FZR1 PPP2R2A UBA2 USP17L21 USP17L20 SETD1B GALNT9 AKT3 USP10 ARPC1B LONRF2 GAN ZFP91 WDR75 ZDHHC11 COP1 ANAPC1 VPS41 CPNE1 TRIM41 UHRF2 PHF8 FBXO6 ZDHHC22 KLHL38 ZDHHC2 KLHL25 USP20 THOC6 USP49 RNF146 USP21 SENP1 MAP1LC3C PAN2 ZDHHC23 ZBTB38 TRIM2 KMT2C RNFT2 WDFY1 UBE2Q1 USP17L4 PEX2 RNF123 DOT1L KLHL27 MIB1 DTX4 OTUD6B DMXL1 KLHL4 LZTR1 UCHL1 USP45 ELP3 B3GNT2 ATG16L2 RNF216 KLHL40 BARD1 MAP2K2 FAM53C NEDD1 PIAS2 SETD2 TLE6 RNF133 NMT1 STRN TBL2 ENC1 RNF175 TRIM9 WDR76 DCAF12L1 ZDHHC5 BRAP BAP1 FBXO4 UBR4 SMURF1 ASB8 CCNB1IP1 PARP11 PPP1CA PLP1 KDM6A PTPRC PLRG1 MKRN1 JAK1 UBE2Z RSPRY1 UBE2R2 WDR24 TRIM43 CRBN GSTP1 ZDHHC12 RASD2 CBL FBXL6 JAK2 DDB2 SPOPL TRIM54 CFAP44 SKP1 WDR45 RNF4 FBXO3 KLHL7 B4GALT1 ING3 MTF2 FBXL14 CIAO1 PRPF19 SMYD3 RHOBTB3 TRPC4AP NBEAL2 DCAF6 FBXO25 ZBTB46 CBLC ZNF474 CAMK2A KLHL9 SENP7 USP32 WDSUB1 DCAF15 HDAC7 KCTD9 CORO1A C10orf90 ZNF230 RNF168 FUS PPP2CB CORO7-PAM16 BIRC6 TRIM7 WDR6 ELP2 PDZRN3 CASP3 ATG3 COPA GTF3C2 DPM3 WDR81 DZIP3 WDR41 RNF208 KLHL35 KLHL29 BTBD1 USP17L5 PEX10 ZBTB18 UBE2Q2 KCMF1 USP36 WDR88 KBTBD7 KMT2D COPB2 MAP1LC3A EP300 TRAIP RNF151 WDFY2 PPIL2 JOSD2 MIOS KDM4D ZMIZ2 NWD1 DCAF13 USP27X FANCL EHMT1 PRMT3 TRIM16 ITCH WDR17 WDR77 KLHL11 USP33 SOCS5 DNAI4 FBXW10 ZBTB11 FBXW7 WDR70 RNF185 WDR13 ZBTB35 LRR1 KCTD3 HLTF HERC6 KLHL33 RCHY1 CDH1 PHRF1 HECTD3 STT3B KLHL8 HIC2 LONRF1 GTF2H2C TLE1 DTL RNF39 USP17L23 DCUN1D5 WIPI2 MAP2K1 ING1 JADE1 PPP2CA ERCC8 ABL1 WDR27 BRWD3 ZDHHC13 SSR3 SAG TNFAIP3 FBXO33 ZBTB42 ABTB3 WDR5 TAF5 DTX3L TRIM62 TNFAIP1 UBE2W TRIM21 RNF111 TMEM129 RANBP2 WDR1 ALG9 ABHD17C WDR7 DPAGT1 PEDS1-UBE2V1 REN B4GALT3 PELI1 ZBTB21 COPS6 RC3H1 AURKA OTUD4 UBA5 BTBD6 BOP1 MINDY2 RNF26 STXBP5L RNF113B USP17L7 GALNT15 USP17L2 ASB9 RMND5A PDLIM2 OTUD6A RNF25 USP17L19 TRIM15 PHF21A TRIM60 USP53 ABTB1 RNF43 TRIM6 RBBP4 WDR59 USP44 RICTOR B3GNT7 MYSM1 KLHL42 USP9Y PPWD1 UPF1 DNAI1 TEP1 HECTD4 ZBTB16 RNF145 GALNT12 TRIM38 APAF1 FYCO1 NUP37 CFAP57 UBE2D4 SLX4 B4GALT5 PRKACB USP17L26 MARCHF1 FEM1B KLHL3 TRIM26 MGRN1 PCGF5 ZBTB2 FBXO2 UBE3A UBA7 WDR55 UBR5 ASB11 WDTC1 SOCS1 SOCS7 PDIA3 UBE2K GALNT6 GABARAPL1 TTC3 AMBRA1 TRIM17 RNF13 LRSAM1 NMT2 KCTD17 FBXO40 SETMAR CORO6 PDGFRB RNF217 RAG1 DYNC1I2 DMWD VCPIP1 WDR90 OTUB2 UBE2L3 HDAC8 RAB40B KLHL30 PCGF2 UBE3D GALNT10 RNF103 TRIM8 USP17L12 KLHL23 UFL1 WDFY3 USP17L11 SART1 UBE2L5 ANAPC13 RNF24 ARNT WDR86 HECW2 TRIP12 KLHL12 SEC31B WDR64 TRIM52 KMT2A DCAF5 BRWD1 BACH1 PCGF6 KLHL20 KDM1A BPTF ING4 BCL6 PRKN MYLIP GPR75-ASB3 NEDD4L UBE2I CORO1B SMU1 TMEM183A CDC40 KLHL14 RFWD3 UBE2E1 FBXL5 RNF213 TRIM40 ASB14 KLHL15 TRIM25 KAT2A SPSB4 RNF38 CHFR GTF3C1 AHCTF1 TRIM74 UBA3 GZF1 MPND KBTBD12 ZBTB25 SIRT4 SIRT3 PDZRN4 TLE2 EML3 KCTD7 WDR26 RNF19A SEC13 ZNF451 UTP15 PPARA BTBD7 NOL10 PWP1 USPL1 NSMCE1 FBXO8 WDR44 SETD1A NHLRC1 WSB1 IFT172 BTBD9 EIPR1 UBE2M CFAP251 KDM3B USP46 HDAC5 CDC20B BRD4 TRIM24 HAT1 MARCHF8 COPS5 FBXO9 GALNT14 ANAPC4 AHR DUSP1 TRAF7 UBR2 GALNT8 STRN4 PPP1CC RNF20 FBXW11 USP26 UBE4A FBXW8 IRF2BPL PIAS3 ASB7 HECTD2 ZBTB41 FBXL20 SNURF AHI1 PRDM6 KAT7 HIC1 FBXO10 ZBTB43 PPP1CB PLAA USP42 FBXO32 ZBTB22 GALNT1 TRIM55 NSMAF NEURL3 MDM2 RNF149 ARIH1 UBE2J2 RAD18 USP9X SAE1 KBTBD2 SENP5 ARF1 JAK3 ZDHHC19 CHAF1B KDM5D TAF1D TRIM56 FBXO11 UBE2G2 TRIM36 B4GALT6 USP17L13 EML5 CBLL1 CSPG4 RNF166 USP29 SIRT7 MAP1LC3B USP18 USP17L1 CHD5 UBE2L6 KAT6B TRAF3IP2 TRIM27 VPS18 USP54 KLHL13 RAB40AL MAPK1 ZDHHC14 KLHL5 MAPK3 UBE2O UBE2F MGAT1 PJA1 UBE2V2 MARCHF4 ARK2C ODAD2 ASB2 BTRC MGAT3 PPP2R2C CDC20 ATG12 WDR97 SRM PIAS4 PWP2 NCOA3 CAMK2D TRIM5 RNF125 STC1 IRF2BP1 NBEA CBLB NSD3 WDR36 KLHL24 SH3RF3 RNF181 SEC31A DYNC1I1 BRCA1 BFAR HDAC6 ZBTB4 ALG6 ELOB DCAF1 PAF1 SUV39H2 ZBTB7A BTBD3 DYNC2I2 DTX2 TRIM45 HUWE1 WDR5B UBE3B SETDB2 FBXO27 ANKIB1 PEX12 CORO1C TRIM3 LRWD1 DYNC2I1 KDM5B NUP62 RNF157 SHPRH EED USP17L3 USP11 WDFY4 TRIM35 WDR37 WDR54 SYVN1 DPF2 FBXL4 ZBTB49 NEDD8 BIRC3 GNB5 GNB3 SMYD5 TRIM61 MARCHF6 TRAF5 RNF40 FBXL15 RAB40C DCAF11 USP50 SKIC8 UBE2D1 G2E3 USP38 RNF212B KLHL21 LNX1 RNF114 UBOX5 C17orf78 CUL5 ZDHHC7 ZBTB8B NFX1 SENP8 ASB3 KCTD5 KCTD21 ZDHHC6 WDR48 NPAS2 FEM1C PML NOSIP DCUN1D1 UBA6 DCAF4 KDM2B UFSP1 EML2 DCUN1D3 ASB15 DPH7 KDM3A MALT1 USP17L8 RCBTB1 USP19 EML1 USP47 FBXO17 RNF139 ALG12 RNF11 HECW1 TAF5L RNF6 PAM WRAP53 ZBTB40 KBTBD13 PRDM9 HDAC10 FMNL1 ZNRF3 WDR91 NSMCE2 RNF44 TRAF4 TOPORS STUB1 RBX1 FBXO28 WDR38 TBL3 FBXO7 TRIM28 GALNT13 BAZ1B EHMT2 ANAPC11 RNF144B KLHL2 DIDO1 RNFT1 CDC26 FBXO31 UBE2H GALNT3 PRPF4 FBXO42 RBBP6 KBTBD6 ZBTB6 DCUN1D4 BTBD19 SPOP CDC27 SIRT1 NPAS3 SIAH1 MYCBP2 RNF222 PHF10 RNF19B PIAS1 GALNT2 EML4 HERC1 CORO2A RNF187 USP51 ARIH2 SIRT5 SENP6 USP30 UBE2J1 BCL6B MGAT2 RNF170 PEX7 HERC2 KDM1B SH3RF1 RNF220 AKT1 EIF6 ELOC PELI2 FBXL3 MYNN B4GALT2 ASB4 HERC4 UBE2B CFAP52 DMXL2 DPF3 LOC102724159 FBXL7 ZDHHC8 BTBD8 PHF14 SCN2A GNB1L MARCHF7 B3GNT8 GABARAP ANAPC7 ASB12 MARCHF3 PTPN11 ALG8 WWP2 SMURF2 RNF34 B3GNT5 GALNT17 KLHL18 CARM1 TRIM66 DNAAF10 DNAI3 HERC3 ACAT1 PAAF1 RAE1 WDR18 UBE2T CUL4A TRIML1 RCBTB2 KCTD2 HACE1 ARF6 PRMT7 NSD2 DLG4 CBLL2 FBXW10B UBR1 TRAF2 KLHL32 WDR31 WDR49 KDM4B DCAF12L2 KBTBD4 SOCS3 WDR72 LLGL2 ATG10 NSD1 KIF2A UTP18 TRIM50 CCNF RNF10 ZBTB5 ZBTB20 USP8 E4F1 B4GALT7 EML6 POC1B TRIM71 HDAC9 NBEAL1 SOCS6 RNF152 ZMIZ1 MED16 TRIM32 ZDHHC21 NUP43 MARCHF2 RABGEF1 USP22 MAPKBP1 NLE1 SEH1L TSG101 TRIM59 LRRC41 BMI1 MARCHF5 RNF126 TRIM31 WDR20 KCTD13 ARPC1A CADPS2 USP17L18 RRP9 RLIM B3GNT9 USP35 PHF1 KAT2B CORO2B TRIM23 UBE3C SENP3 VHL KAT8 ZBTB7C ADH5 KAT14 TRAF6 UBE2NL FBXO48 ASB1 GAPDH DPM2 ZMYND10 TXN KCTD6 TRIM33 TRIM10 MGAT5 EGFR DUSP2 ING2 BACH2 DCAF12 ZDHHC15 ZBTB10 TRIM63 RNF41 GOT2 IFT122 NEURL2 DENND3 ALG5 PAFAH1B1 DDB1 BRD3 HERC5 KLHL28 GTF2H2C_2 MARCHF9 RBBP5 B4GALT4 TRIM72 FBXL19 USP2 IFT80 USP43 AADAT TRIM46 SMYD2 CUL3 HDAC11 CUL7 WDR82 CDC23 TRIM44 RNF122 ZDHHC1 TRIM22 AKT2 CAPS2 RNF223 MUL1 ZBTB3 TRIM65 PPT1 TRIM73 PRKACG ALG1 RNF121 LTN1 PSMD7 KBTBD3 TRIM4 DPF1 ZBTB1 KIF21A FBXW5 FBXO22 ZBTB45 RNF141 GRWD1 COMMD3-BMI1 DCAF8L2 NEDD4 RNF2 ZDHHC16 ZC3HC1 RNF32 KIF21B RNF225 B3GNT4 HIRA AIRE PBRM1 SENP2 RNF31 STRAP NARF TRIM51 WDR12 KAT5 MIB2 WDR25 FBXW4 ZBTB14 UBE2N RFPL4A UFC1 ZNRF2 ZBTB37 KDM5C CHD3 UBE2G1 USP1 CSTF1 TBL1Y PPP2R2B RNF186 IBTK KLHL36 PRMT2 USE1 ZNF106 WDR45B BUB3 WDR74 PRKACA MED8 TRIM58 KLHL1 RFPL4B DCAF8 TRIM34 TLE3 CDC16 WDR47 WDR83 UTP4 ZNF112 BIRC7 APC2 KDM7A UBE2S ZNRF1 OSTM1 TYK2 USP17L24 USP39 GNB2 UBE2E2 UBE4B B3GNT3 SRC GALNT7 PSMD14 GALNT4 BTBD18 RNF14 RNF8 TRAF3 HDAC3 WSB2 MLST8 ATG16L1 ZDHHC20 FBXO44 RNF144A PCGF3 RC3H2 NACC1 MAP3K1 KLHL22 THOC3 RHOBTB1 GEMIN5 KDM4C ANAPC5 UBE2D2 KAT6A KLHL41 CCIN HECTD1 TRIM68 PRMT9 TRIM39 ZBTB39 IVNS1ABP AMFR WDR62 USP17L17
